Paper: PMC8915924
Source: Rummagene, which extracts columns of genes from supplementary tables. Genes are given as human symbols even where the study used another organism, and not in the table's order.

Column: 9328160.f3.docx-0-Name
Caption: Supplementary Table 3: the genes with MCODE score higher than 0.4  Click here for additional data file
Genes (329): GSTM3 DCAF13 NDUFV1 RPL8 DPY19L3 ANO6 ID4 SLC39A12 CACNB4 TJP2 CD99 IL33 COL16A1 AHNAK UFL1 DOK5 PEX2 RPP14 GPC6 CREB3L3 CMPK1 TNC CCDC137 ARRDC2 RPL18 FAS EWSR1 PMP2 PHKA1 MAPKAPK2 PCBP1 NTM CACUL1 ANGEL1 CETN2 UBC LGALS9 MAP1A SIN3A HERC5 RGN MAPK1 CTNND2 MRPL19 KBTBD11 CCDC80 COL4A6 EDNRB TNFSF4 RAB3IP FIBIN GPR6 RSPH6A SPTBN4 RYR3 FGFRL1 TOB1 CLU PPP4R4 BRD2 CCAR2 AK1 MGAT2 ARHGAP32 BBS7 SETD4 PFKM NOTCH2 RPS29 CKB CASK CDC42EP4 PLCB1 FAM167A LMF1 CYBRD1 MTCH2 TCF3 ROCK1 SCN1B NUDT21 NR2F1 TGFBR3 LPAR4 PRKD1 PLRG1 GOLM1 TSPAN6 GPC4 CMTM2 RNASEH2A ADCYAP1R1 RNFT1 TMSB4X MYBPC1 SDC2 NRN1 HTATSF1 DDIT4L PPP2CB GPHN SHPRH PIGC SEMA6D ANO1 HEPH CSF2RB BIRC6 ADCY8 CD55 POU3F1 AMACR EMD PSME4 ALDH18A1 KANK2 LSM3 ANKFY1 F5 HAMP CFB MEP1B ACP5 EIF2AK3 GFM1 NRXN3 ATG12 FRAS1 PIM1 CNTN1 NAP1L3 AKR7A2 NBN RPL14 GOLIM4 NDRG2 B3GAT2 BMPR1B VTCN1 CD44 LSM5 AKR1C1 KICS2 PBX1 PAICS LRRC8D NFIA SLC16A4 SDC4 PGAP3 PUS7 PLOD2 HAVCR2 SOX2 RPS16 ALDH7A1 EPHX1 RDX WWC1 NDUFS1 CRKL PRCP CAV1 NTRK2 CACNA1G RPL38 PLCZ1 ACTN4 EZR USP46 MMP14 TRIL CNOT8 CNR1 ADCY2 KCNN3 RHOQ SVIP MST1R CDH24 ADD3 TTC8 AFP CDH10 RAB30 FGD6 CYP2J2 GPM6A RAB29 USP39 GSTM5 TPM1 HNRNPAB ADAP1 HNRNPF PRDX1 ACOX1 PROX1 ZBTB33 ANK2 RPL37A TAS2R19 TMEM231 WFS1 AR CYP2F1 KCNF1 SYNE4 HMGCLL1 FGF1 KCNK2 MYBBP1A FLRT3 LHFPL5 SH3BGR PA2G4 PPIL4 GNAL CD109 RPLP1 SLITRK5 CD47 CTSA SMG5 ELAVL3 NFIB GLIS3 SKAP2 RPL10A CYCS FAU APLP2 SOX9 CDC16 PLCXD3 ALDH5A1 SPARC LONRF1 KCTD15 H1-3 BCKDHB S100A10 FABP5 IFT22 ARHGDIA ARPC2 CPXM1 GJA1 APH1A CD24 POLD2 DICER1 RCN2 ARHGEF9 EEF1D IQUB GNG12 DHX40 WDR77 SLC39A7 ETV2 DDX59 PRPS1 WSB1 YAP1 PPP1R3C SOX6 LRIG1 SLCO1C1 SUN2 SLC35C1 VWA1 PAM KCNG3 HOPX OGDH AZIN1 GYG2 SMAD1 STRIP2 HECW1 UGGT2 RPS6 RPS27A BIRC7 NME3 FHL1 RPL39 SPICE1 FMN2 DAZAP2 TAF13 CDC73 USP16 EREG DYNC2LI1 PBXIP1 CDC23 RFX4 CAT NUDT15 ALDH2 MRPL43 ADAD1 GAN HADHB LGI1 LIPC RPL11 RBM17 RCN1 GABRB1 SPARCL1 ERLIN2 RRAGD CMTM4 DNAJC9 SPRED3 ITGBL1 AKR1C3 TOMM40 ICE2 ALPL DCLK1 UBA52 CD200 ASTN2 AQP4 ARHGEF1

Column: OMCL2022-9328160.nxml--Gene
Caption: (95% CIs) was calculated by capitalizing the independent expression profiles in the GSE126802 dataset (**Table 3**)  The validation of the potential hub genes of MSCYBRD1GNG12SMAD1ROCK1ADD3GABRB1TGFBR3GJA1PHKA1RRAGDBMPR1BLONRF1SEMA6DCMTM4TOB1
Genes (15): CYBRD1 GNG12 ADD3 BMPR1B LONRF1 SMAD1 GJA1 GABRB1 CMTM4 TGFBR3 SEMA6D PHKA1 TOB1 ROCK1 RRAGD
